Paper: PMC8509885
Gene lists read by software from the paper's tables and supplementary files (Rummagene). Names were converted to human gene symbols, whatever the organism studied; row order is not kept.

Column: pone.0258315.s010.docx-0-Gene_name
Caption: Nedd4-1 and Nedd4-2 as well as rat Nedd4-1. Using the published dataset, available as **S1 Table**  PY-containing proteins correctly identified from test set using PxYFinder.(DOCX)  Click here for additional data file
Genes (67): UBOX5, EIF5, CUEDC1, MAPKAPK5, MAP3K2, ZDHHC3, NDFIP2, DMTN, SULF1, MAP2, RPS6KA3, MARK2, SGK2, FOXJ2, TIMM10, ACVR1B, TEAD2, NTRK1, ABL1, RPS6KB2, MRPL19, ACAN, VDAC2, CLIC2, CALCOCO1, TARBP2, TRPT1, FLT1, TCP11L1, TGFB1I1, EFEMP2, AKT3, FKBP3, ABL2, AQP9, KCNB1, PRKX, AKT1, SGK1, BBX, SLC23A2, DECR2, MAPKAPK3, CDK3, SMAD3, HGS, MAPKAPK2, YY1, BMPR1A, WBP2, PRRG1, MCM7, UBAC1, CAMK4, MAP3K3, CDK5, BAIAP2, FGFR2, RTF1, ERMN, PIP4P2, CAMK1D, PLSCR3, MAGEB1, PARP16, AMPD2, MAP3K5

Column: pone.0258315.s011.docx-0-Gene_name
Caption: contain the PY motifs that they were reported to contain in the Persaud dataset (**S2 Table**)  Proteins identified as non-PY containing with PxYFinder but labeled as PY containing in test data set (from Persaud et al., 2009) [34].(DOCX)  Click here for additional data file
Genes (13): TEC, TOM1L2, CDA, KCNAB3, CSNK1E, RANBP10, GBA1, CDK4, PRKCA, DDX54, PDGFRA, MRPL15, TRIM52
